Paper: PMC7660438
Source: Rummagene, which extracts columns of genes from supplementary tables. Genes are given as human symbols even where the study used another organism, and not in the table's order.

Column: mmc3.xlsx-S2-Unnamed_4
Caption: In **Table S2**  Table S2. In-Depth Analysis of “Improved” Feature PairsFor each drug dataset (column C), we return a limited number of gene feature pairs (columns E, F) that after correction were the most “improved” over their corresponding single-feature results either by the change in the corrected_pvalue (columns H, I, J, N, O) or the change in the feature rankings (columns K, L, M, P). PubMed IDs (columns Q, R) are provided when the relationship between the drug and the gene feature were found in the Comparative Toxicogenomics Database or by manual literature search (denoted by asterisk). When relationships between the gene features themselves were discovered, the type and strength of the relationships were reported (column S) and the number of relationships quantified (column T)
Genes (21): ALDH5A1, AURKA, CCNA2, CCNE2, CDKN1A, DDB2, GLRX, GNAI2, INSIG1, JMJD6, MUC1, MYC, NFKBIA, PIAS1, PRAF2, PRSS23, TBP, TRAK2, TSC22D3, TSKU, UBE2C

Column: mmc3.xlsx-S2-Unnamed_5
Genes (23): ALG8, ANGEL2, ARMC8, AURKA, BAMBI, CDC25C, CDKN1A, CEBPB, CENPF, DDB2, E2F3, GTSE1, HJURP, HMMR, IER3, KEAP1, KIF20A, MYC, NCOA3, NEK2, NME7, PRSS23, RAP1GAP
